Paper: PMC11647142
Gene lists read by software from the paper's tables and supplementary files (Rummagene). Names were converted to human gene symbols, whatever the organism studied; row order is not kept.

Column: mmc2.xlsx-Table_S1-Table_S1_Genes_with_a_significant_increase_in_expression_in_CT1-_compared_to_CT2-expressing_cells_related_to_Figure_5
Genes (922): SYCP2, SRM, ATP5MJ, PNP, RPS6, ESRP2, CACNA1H, CWC25, RAD51, NDUFS8, RNF40, UBE3A, BIVM, NR2F2, SERP2, NACC2, NDUFA13, CAVIN1, INO80E, STUB1, CSNK2B, GOLGA1, NDUFV3, MEA1, NEDD8, ELP5, EMC9, TNRC6A, RPL35A, ARGLU1, C9orf78, TIMM10B, EPHA7, SRSF12, BST2, RPLP2, TPT1, NFATC2IP, CARHSP1, DAZAP1, DLX2, ALX4, EGFL7, NDUFA12, RBBP7, ACTL8, GSPT2, MEIOC, EEF1E1, MARVELD1, MBD3, HDDC3, UBA52, NFIX, CHST8, SLC25A15, HOXB6, PEMT, NCKAP5L, ADAM10, CRACR2B, TMEM256, GALC, BAMBI, CENPF, TUFM, UBLCP1, MAZ, TST, ARMC6, DYNLL1, DZIP1, UNC5B, MRPL17, RRP1, UQCRQ, SORBS3, CDIPT, CHCHD6, HLA-F, YKT6, PTMS, IFITM2, ONECUT3, COX4I1, CIB1, C12orf57, PPP4C, TSR3, SLC5A6, COCH, BAZ2A, PPP4R1, RAD23A, RHOC, MAN2C1, FASN, FKBP1A, TLX3, PSMB7, RPL26L1, OST4, PYM1, H2AJ, FMN2, KHDRBS3, ADD3, SPMIP6, HAUS2, DLX3, PPP2R2D, NOL6, TIAL1, ZNF529, TIMP1, TLE5, SH2B1, PDE4A, LSM2, LDHA, PDLIM7, YWHAE, TMEM250, G6PC3, RIPPLY3, NARS1, RPL22L1, ATP5PF, CAPNS1, EFEMP2, GFER, PAF1, TSPAN4, MRPL21, SMNDC1, RABAC1, PTPN11, SNTB2, H3Y1, DCTPP1, HIRIP3, MYEF2, BCAP31, SF1, RPS9, FAHD2A, UBE2G2, RPL21, RPL41, TM9SF2, ETV7, STEEP1, KCNQ2, DPM3, TIMM23, TROAP, ERF, PSENEN, MRPL54, SLCO3A1, CD320, PSMD8, SIRAL2, RBX1, CA2, PLK1, TENM1, ASS1, SIGIRR, LUC7L, PAXX, HOXC6, FBXW5, NDUFS7, FOXD2, ALDH1A2, ATP5MC2, RPS19, ADISSP, SEPHS2, ATP5F1C, SELENOM, ART5, USH1C, KATNBL1, PCBD1, ZNF689, RAB31, PGLS, EEF1A2, DHCR24, C12orf75, EMP2, MPG, TRIM26, GPX4, RBBP6, POLR1H, NOSIP, HOXC9, GUK1, ATP5F1E, EDF1, BMP7, PGP, SOD1, MCM5, SCAI, EXOSC1, UBL7, RPL35, EIF3K, EEFSEC, FUOM, MIS18A, EMP3, POLR2I, MYL12B, MRPL18, CCNB2, RNASEH1, REEP5, CSTB, ATP1B3, RPL18, RNF126, CAVIN3, HNRNPC, MAPK12, DIRAS1, PPDPF, HOXA7, NRGN, ZNF566, BAG3, DYNLRB1, MAPK3, RNF150, SSNA1, UBALD1, CLMP, FAIM, ZBED5, MXRA7, SCAMP2, TMEM178B, UBE2C, CLPP, VGF, NDUFB9, EMC4, TTLL12, PHLDA2, NALCN, PSMF1, ANTKMT, HSPA4, LAMTOR5, BAX, SALL3, IGFBPL1, COX6A1, EN2, CD81, HAGH, ECI2, CLPTM1, CLTB, NANS, AAAS, ZMYND19, NAA38, NHP2, H2BC12, MAPKAP1, FOXC1, EMILIN2, HMGB1, LTV1, FAM204A, YIF1B, PLIN2, HOXC10, DTYMK, EFNA3, PLAC9, DDIT4, ZNF771, LXN, POMP, CRLF1, LIN7A, RANGRF, AIF1L, TKTL1, CHMP2A, MSRB3, C9orf152, NDUFA6, EMG1, MRPL40, DMAC1, NUDT16L1, ERH, RBM26, VKORC1, LSM4, GPR135, HES4, TFDP1, TCEA2, UQCC4, SAMD11, GATD1, RPS16, VAX2, PRELID1, PKM, RNF181, GAS6, BMP2, DNPH1, OAT, HAND1, RCN2, GOLIM4, SLTM, BSG, SMARCA4, NTAN1, CIB2, CD151, ADM, CCNA1, TYMS, NQO1, CD63, ZNF264, TRIM28, ACOT7, SELENOW, PRDX4, ANXA5, MRPL33, CYP26B1, ATP5IF1, POLR1G, POP5, ARPC5L, GNAI2, EMC7, NME1, TXNL4A, KLHL29, EDRF1, CMSS1, PNPLA2, GTF2F1, GSTO1, SLC35C1, ERI3, INPP5A, ARPP19, MRPL12, EIF5A, ZNF787, CHCHD2, IDH3B, MARS1, PSMC3, MRPL22, ECI1, KRT19, RPL12, RBM42, SULT1C4, NRARP, TMEM132B, PRDX3, NTHL1, ATP5PO, COX5A, HIC2, CTNNBL1, BLOC1S1, MICOS13, RRM1, NUBP1, ZNF593, SLC48A1, MSRB1, ECHS1, CNPY2, TAF10, NDUFB7, DHRS2, TLCD2, SNU13, RPL24, GADD45GIP1, MRPL47, MPV17L2, MPST, MRPS11, VRK1, ARID3A, PDE9A, NABP2, SEC61G, SLCO4A1, PLAAT1, PKMYT1, DUT, SULT1A1, GSE1, SPACA6, DCXR, NOP10, COPS7A, SNRPD2, NUDT2, NDUFC1, RPL37A, HOXC8, ACTN4, TBC1D24, COL5A1, HTATIP2, COX6B1, CA8, CARS2, SH3RF3, COA3, FKBP15, FBRS, MXI1, ESD, MARVELD2, HDDC2, POLR2L, PFN1, REXO4, COX7B, FGFR3, FBN1, KRT8, EIF3G, SPAST, PMEPA1, ORMDL2, TEX30, NDUFS5, POLR2F, PHB1, FAM222A, NDUFA11, EIF3A, MRPS12, TIMM50, DCTN5, B2M, ENTR1, DIPK1B, SFXN4, CDC123, NDUFAF2, ARNT2, TMEM37, SLC66A2, KCTD13, SNRPB, NDUFB10, PPP1R7, SLC1A5, ZMAT5, SURF2, NDUFAB1, HRAS, TIMM13, HPRT1, LYL1, NDUFB6, PKP3, ATP1B2, CARM1, MCTS1, MPHOSPH8, LYPD1, PSMD13, RABEPK, H2BC11, CPA4, MRPL9, IFITM3, BID, MTG1, HSPBP1, SLC44A2, NADSYN1, RPS13, PPP6C, TRPM7, S100A11, ZNF768, RPS15A, FBL, CCT7, POM121, SMIM10, TBC1D10B, SMC3, HSPA1A, PFDN2, MPC1, PDCD4, STMN3, JUND, HAUS7, PSME2, PRDX2, AK6, RANGAP1, AURKAIP1, COPE, CENPM, MAFA, TMEM147, FAM174C, ONECUT2, MKI67, CYSRT1, MRPL11, DEXI, EAF2, ETFB, HSPA1B, RAB14, EEF1B2, RANBP1, TALDO1, PSMB1, DCTN2, GPI, ZNF480, CCDC85B, FXYD5, CDC37, PAQR4, OAZ1, HIGD2A, TBCB, PA2G4, CFAP119, ATP5MF, RPS11, CDC34, NXT1, MTHFS, RRP9, PLPP1, EXOSC5, GTF2A2, NDUFB1, RABL6, CHTF18, SNRPD1, CKB, ARF3, TYRO3, IRF3, NRDE2, NHERF2, VTI1A, TUBGCP3, INTS2, ELOB, LHX1, RTN4RL1, ATE1, LYRM4, SRPRB, PSMG1, CALY, BCL7C, POLR2K, COMMD4, EIF6, NCOR2, GAPVD1, TMEM220, ATF5, HOXB9, SLC6A9, ATF7IP2, ACIN1, MRPS34, TLN1, SRP14, ZNF711, AP2S1, AP1S3, COX5B, SCD, OIP5, KHSRP, RUVBL2, PARK7, ICMT, CBX4, SRA1, B4GALT5, UROS, ZEB1, TOMM40, MRPL4, METTL26, SSBP1, CDK4, TSLIG3C, ANXA2, DYRK4, CAD, NSMCE4A, TMEM208, RASIP1, ABAT, NUBP2, NDUFB3, CCDC34, MED27, TXN, YARS2, TIMM17B, RPS27L, UFD1, NOL7, RAB11B, GPN3, UBE2M, PAFAH1B3, UQCRC2, GFOD1, PCDH9, FLNA, SPRYD7, C1QL1, TPM1, ZRANB1, BNIP3, NAGLU, IFT27, MT2A, RPS28, H1-0, TRIM41, PRPF38B, TMEM219, NDUFB4, ATP6V0B, TPI1, RER1, INHBB, HINT1, DBI, NHSL2, OAS3, ZNF213, PTPRB, COX17, TNNT1, ING1, MSX2, FAM234B, DUSP8, ATN1, PITX1, SNRNP25, CUX2, QTRT1, CXCL12, CUTA, RUNX3, TNNI3, PTTG1, COMT, CXXC5, MAPK8IP2, PIR, NCAPH2, IRGQ, MIDN, GTF3C6, TSPAN3, NUDT19, ADAMTS1, TMEM205, MRPL52, MORN2, SCO2, INSYN1, EHHADH, TARBP2, TOMM22, UQCR10, TMEM214, SSBP4, MRPL14, FAM171A1, UGT8, GAPDH, PPIB, DHRS3, CDKN1B, PUDP, CIC, SBDS, SHISA2, MRPL34, CREBBP, SEC11C, MRPL51, RASGEF1A, PIK3C2A, SNRPC, GLCE, H2AC6, CD2BP2, MIEN1, ENO2, ZNF329, CHP1, CDH4, C1orf56, UQCRFS1, LAMP1, RHOG, PCBP2, TMEM158, PSMC5, ATP5F1D, S100A13, SPHK2, BRD10, SURF1, UQCR11, ASF1B, TSEN34, MYL6B, MANBAL, FARSA, POLR2J, PRDX1, FHL1, RPL27A, FTL, VAMP2, TYW1, EMC6, SLX9, COMMD3, CIAO2A, SNRPG, NDUFA2, CCDC91, S100A10, AKR1A1, SPC24, NUDT5, TSSC4, CISD1, RPL10A, ENOSF1, EPN1, TNK1, ERCC1, ZNF511, PDZD4, RAD23B, NOP56, MZT2B, RPS5, SOAT1, SON, VAV3, IRX4, CCDC124, MAP7D2, GATA3, TBCA, PSMC4, LSM7, COX14, NUAK1, BUB3, HOXB7, RPS19BP1, PWWP2B, BRD8, MAGOH, CAMK2N2, FKBP4, RPL32, GRWD1, GDE1, BBIP1, MYL6, HNMT, GFM1, NDUFA1, SERTAD1, GLRX3, MRPL41, SMDT1, ACOT8, SETDB2, CNOT3, SNRNP70, RPL28, FES, GTF3A, AUTS2, FUZ, ZSCAN5A, PTRH2, AGPAT2, MCAT, KMT2D, CFAP298, FLYWCH1, PDCD2L, GSK3A, CRABP2, DYNLT1, SLC29A1, MRPS2, C19orf53, RNH1, ENO1, OLFM1, RIPOR1, METRN, LOXL1, JDP2, EXOSC8, RPL36, CSNK1E, APOO, UBL5, SLC19A1, UQCC2, PPIG, SIVA1, MYDGF, SETD9, PTRHD1, LLPH, C22orf39, N4BP2L2, WDR4, STX4, NMB, MRPL28, NDUFS6, OAZ3, QNG1, MAP1A, NPIPA1, VAMP1, RXRA, SNRPF, TPGS1, PHPT1, DGCR6L, LAGE3, ZIC2, REX1BD, FKBP3, TMEM141, TM2D3, TRAPPC1, RPS15, RPS2, AMHR2, KGD4, CYBA, NFU1, ATP5MC1, SERF2, TMEM59L, TRIR, ITSN1, ATXN2L, NFKBIB, RND2, LSM3, POLR2E, ASRGL1, MRTO4, DONSON, SUCLG1, ZNF747, LSM10, MGST2, MCRS1, SLC7A5, XTBD1, ISYNA1, SRSF6, TCOF1, PHKG2, BRD4, PIN1, POLR2H, POLR3K, NDUFA3, PDCD5, RANBP3, DPF1, MPDU1, SLIRP, FOXC2, ZNF48

Column: mmc3.xlsx-Table_S2-Table_S2_Genes_with_a_significant_decrease_in_expression_in_CT1-_compared_to_CT2-expressing_cells_related_to_Figure_5
Genes (817): PIM1, NUMA1, RNF4, WBP1L, HEY1, ZNF141, USP1, PROCR, CDC50A, STK26, NKAPD1, INA, TM9SF3, FAM76B, CPNE7, LAMTOR3, PAPSS1, RADX, GALNT7, RAB23, RAB11FIP4, HTT, CCZ1, NDFIP2, C1R, MOB3B, ZNF277, HIPK3, TRIQK, EIF2S3, SLC2A3, CADM1, ASPH, APLP2, TM9SF1, KLHL24, LZTS2, TLE1, IFI44L, CDK9, NUP160, RPRD1A, SUN1, CLDN12, LMCD1, TCF15, ZNF701, ALDH18A1, CPNE3, PRAME, CGGBP1, PLOD2, GALNTL6, GARS1, HYOU1, FGF13, USP22, KLHL2, STARD3NL, PLEKHG1, ARHGAP5, ELOVL7, FSTL1, FAM111B, FBXO8, N4BP2, SULF1, SOX2, EEF2, ATAD1, YME1L1, RCC2, CRYAB, KIF11, CCDC25, DTNA, USB1, RNF128, IGF2BP3, DHX40, DPY19L1, LAMA3, OCRL, TUBB, FAM220A, DIP2B, PLS3, ZNF25, NSG1, MEX3C, HOXA6, CD99L2, TSTD2, KAT5, BAIAP2L1, SSH3, HIF1A, MAGED2, TTC14, KDM2A, SYT11, SYT14, CTTN, SLF2, CXXC4, TESMIN, SEMA3C, SKAP2, SERPINH1, CSDE1, ATF2, TSPAN13, TMEM123, SENP6, CALD1, OGFOD3, TRIB1, PCDHB10, INTS12, SH3RF1, MAPRE1, CDC42EP3, PKD2, ZNF772, SAMD9, RBM12B, SLIT2, MAPRE2, ARMC9, PBK, KCNK1, EIF2A, GTF2IRD1, DCK, CEP20, PARM1, IER5, AVL9, YPEL1, GTF2E2, TIPARP, GRN, HNRNPF, MCFD2, FNDC10, IARS1, ATL3, LRP10, FN3KRP, NKX2-3, SAMD9L, PRKAA1, COL6A2, CPD, SLC29A4, RPL22, TENT4A, CARD6, HMGCLL1, GIT2, CNKSR3, B3GALT6, ENOPH1, CERS6, SLBP, PDIA5, TMEM255A, RDX, CUL5, LIN9, SCARA3, BACE1, CLINT1, ARSD, E2F7, KIF1A, GLRB, COG8, SNX5, CAND1, CALCOCO1, GPD1L, TENM3, TNFRSF10B, HDAC2, STX12, DYM, RBPJ, ACTR3, EIF3E, TUG1, ZNF217, RPA1, HUS1, SLITRK5, TNKS2, TMEM192, TRMT1L, IP6K1, PNRC1, PLCXD2, VWA5A, SLC39A6, ZMAT3, TGOLN2, OSBPL2, THAP12, ERAP2, LIMCH1, KLHL7, TIGD7, NR3C2, BCHE, ZBTB11, RNF26, API5, SPRED2, ME2, DYNC2I1, EIF3B, USP45, FNDC3B, ANKRD42, DNAJC11, ANKH, CNOT6L, DNMBP, WWP1, EPS15, UACA, MAOA, C6orf89, SORL1, EIF2AK3, GPCPD1, TNKS, KLF10, DCTD, ZNF484, G2E3, PLS1, SNX10, C1S, RYBP, ADD1, FZD4, SCARB2, NFYB, DYRK2, UHMK1, LTBP1, BTRC, MORF4L2, CBX3, CEP57, NCOR1, MPZL3, HELQ, SPCS2, DCLRE1B, SV2A, GAR1, ZNF391, TES, FANCC, IL13RA1, LRRC8A, KIAA1191, MTMR11, NBPF11, ATP5F1A, CARD11, ZW10, PDIA6, C4orf46, ACTR10, DSTN, TMF1, SMAD2, RGS16, SS18, GRSF1, CYLD, ZBTB44, CDCA7L, GFPT2, SND1, GSTCD, PAFAH2, INPPL1, DSCC1, GRPEL1, AIMP1, ARFGEF2, DCP1A, LRATD2, LOXL4, SEPTIN7, PLK2, ACSL1, INPP5D, RAP1B, OSBPL8, TMEM98, MOSPD1, SARAF, POLR3A, ATF6, GBP2, WASL, ADK, ASNSD1, ANOS1, LCOR, RFC1, IFRD1, ARMCX2, PXYLP1, SPIDR, RNF19A, REXO2, NAP1L1, MAGED1, NDRG1, NSD2, CEP295, SIK2, CREBZF, CLPTM1L, NCAPD3, ENC1, ATAD2, NPEPPS, ARMH3, ZNFX1, CMPK1, FTO, G3BP2, RHOQ, CCNG1, TPD52L1, ARHGAP29, PLRG1, TMED5, NUDT12, RNF138, COL3A1, GUCY1A2, SPTLC3, AGA, SERPINE2, DLAT, LIFR, TTC39A, SLC9A6, IFT74, MARVELD3, FBXO34, APPBP2, OSBPL1A, SCP2, RNMT, FLRT2, PAM, UNKL, SMAD5, CCND1, SRP72, CADPS2, HBP1, VEGFC, SOX11, PRR11, LDLRAD3, GMFB, TEX2, CNGA1, DESI2, B3GNT2, TATDN1, PCDHB2, TRIM25, EIF4A2, TRIB2, SEC23B, SLC16A9, MCAM, CAPN6, SLC35A1, KDELR2, ELP2, CEP70, OSMR, ID4, WIPI2, MIER1, EED, ARCN1, EGFR, CWF19L1, FOXA2, GRB10, SMURF1, EI24, EGF, FKBP9, CD2AP, CEP55, PNPLA8, PREPL, PDLIM3, PTGER4, TPGS2, PSD3, GAP43, MAL2, PLA2G12A, BTN3A3, RUFY3, AK4, ATRX, UGP2, PICALM, TNFRSF10A, EPDR1, TWSG1, HSP90B1, NBR1, ARHGAP21, ITGB1, PPA2, TMEM108, COX7A2L, PIP5K1A, MED19, HEATR1, MYO1B, CASP4, TRAM2, C21orf91, ANKS1A, ATXN7L3B, EXOC6, NEU1, CCDC149, TEX19, ZNF232, MATK, ZDHHC4, EHD1, PHF14, ERCC6L2, PTK2, SERBP1, CENPU, PRKDC, LRBA, PGCKA1, TMEM131L, CALHM2, DMTN, YPEL5, TMEM267, MAP4K5, PDIA4, HPS6, PLAT, ARMCX3, CMBL, PGM2L1, MED20, CHM, ANLN, AMOTL1, MAGT1, NONO, PARG, STT3B, ATF3, SDCBP, KMT5B, OSBPL9, VCF1, ERLIN1, NMD3, VCL, PBX1, RIMOC1, NCAPG2, PTPRK, WDR19, RAP2B, KLHL35, UBE2H, CENPE, KLHL5, SLC36A4, ABCA8, FASTKD5, DSG2, RAD21, EFCAB14, EXOC3, LRP5, ARHGEF12, PTEN, COL4A5, NOP14, AHR, DUSP4, UBE2D3, RBM15B, LTA4H, BMERB1, SPIN3, FBXL5, GEM, PPFIBP1, CCNG2, SDHD, PLEKHB2, CREB5, NSD3, PDGFD, POLA2, MPZL2, UBE2QL1, ZNF165, ETV1, CAMKK2, GPM6A, TKFC, PEX1, FAM3C, ADGRL2, PCDH10, MRPL1, KLF9, EIF2AK2, MGME1, SSH1, F11R, ZNF521, KDM2B, PDE5A, JRKL, FBXO21, TGIF1, RXRB, SF3B2, TBL1X, LEF1, TAF1D, PACRGL, CCNC, ADGRG6, RDH14, IRF2BP2, PRKCI, KCTD3, PPP1CC, VPS11, MBTPS1, SUPT16H, PTPRM, GATB, RUNX2, SNX7, TNPO1, TMEM65, ZNF77, CAMK2D, SERPING1, NR1D2, SMIM14, PRCP, PCNP, SLC25A13, CCNI, DSEL, NCBP1, CREM, PANX1, MID1, YEATS2, HERC5, NOC3L, PPAT, ACTBL2, AASDHPPT, NFE2L1, ZBTB10, CCN3, OSTC, AP1G1, CEP68, PRMT9, MRFAP1L2, APMAP, ADAMTS3, CYP1B1, CSE1L, PNMA6A, TXNIP, SLC39A9, SELENOP, WASHC5, CTSH, PRSS23, SEL1L3, ANTXR2, MAN1A1, HOXA11, CUL4B, CCDC80, GGH, MDFIC, HSPA8, TGS1, RRM2B, WFS1, DYNC2H1, HMGB2, VAT1, HSD17B11, SESN3, GPNMB, LANCL1, POLR2B, RAB11FIP1, RSBN1, MMP16, CLIC4, UBE2W, ZNF551, ATXN1, WDR70, MSMO1, MYO10, PAFAH1B2, MRS2, EBF1, ELP4, MBD1, DIPK2A, KLF3, MTFR1, ARFIP1, USO1, TMEM109, CD164, SUCLG2, CPSF7, WDR82, ARSJ, SLC35D2, TRAM1L1, SLC25A24, CPE, KIZ, RNF121, GNPDA2, TMEM64, TERF1, FBXO5, BACH1, SMARCA2, PAK1, ZNF608, ZPR1, MSN, CDKN2AIP, RIMS1, FOLR1, LARS2, UVRAG, GALNT5, WLS, PARP9, AMBN, MARCHF5, QPCT, ANXA1, GALNS, KBTBD4, NBPF3, AGPS, AP3M1, STAG2, EPN2, CBL, ARHGAP12, ICA1, MLLT11, MCM2, KCNH2, DGAT2, MAN2A1, BKGD, SLC35D4, SAMTOR, SMARCAD1, CHRM3, PRR36, STX17, LAMC1, PSAP, VPS41, AFAP1, IPPK, CX3CL1, SEPTIN10, LGR5, MRFAP1L1, PRKAG2, TMBIM1, TASOR, TSHZ2, SCRN1, GALNT1, KDM1B, LMTK1, LRP12, SAT1, VPS51, TCEA1, DDAH1, AP3M2, SYT1, CYP2U1, CDO1, PCGF3, CCDC90B, HIBADH, VMP1, GBE1, EPG5, SLFN11, ZNF133, NEDD9, SETBP1, TCF12, PLA2G4A, PBX3, TMED2, RB1CC1, CANX, SUSD2, RAB2A, NUP133, SCYL1, ATL2, PLEKHA8, RAD17, DHX15, ANKRD33B, MTMR1, TCTN3, RAB28, G3BP1, RRN3, EIF2AK1, NPNT, NEK2, SDF4, PDS5A, FLRT3, TRANK1, CEP85, FOXP2, SACK1H, ZNF24, PDP1, IMMP2L, HS2ST1, CEP112, LAPTM4B, TAX1BP1, CPT1A, CASP3, CHEK1, LOC122455342, CDC27, SFRP1, GABRQ, POGLUT3, MAP2, FNIP2, ARMC8, MRPS27, UGDH, LDB1, LEPR, COL14A1, OSBP, TBC1D23, GNG12, ATG4C, CDKN2B, QRICH1, GAS2L1, RASA2, ADAM9, KBTBD2, PNRC2, PON2, SC5D, NCKAP1, ARHGAP32, SEC61A1, KLHL15, UBA6, ADAMTS16, LMAN1, GNA12, RGS9, ZNF503
